Paper: PMC7468103
Gene lists read by software from the paper's tables and supplementary files (Rummagene). Names were converted to human gene symbols, whatever the organism studied; row order is not kept.

Column: 41598_2020_71221_MOESM6_ESM.csv--GeneName
Caption: most often in Uterus-AdenoCA (82×), Panc-AdenoCA (75×), Kidney-RCC (69×), and ColoRect-AdenoCA (58×) (see Table **S6**)  Supplementary Table S6
Genes (1404): WWTR1, RPF2, PVALB, TRMT1, TUBB6, CASK, BCL9L, GRB10, GOLPH3, CELA3A, ITGB7, LIN7B, TP53RK, GYG1, GOT1, PPP2R5D, RFC2, MAP4K4, ERCC2, CASP7, WWOX, TIMM10B, TNS1, RGPD5, DDX46, ATG4A, HBS1L, CYP2C8, PFAS, SPTB, COX7C, FXYD1, ITGA3, ALG5, MCCC2, IFT140, RPL36A, MRPL1, GPS1, PRPF8, PTH2R, MAP3K10, SRP54, STARD8, POLD1, MATR3, DAGLA, FANCI, P4HB, MRPS5, PPIE, MED20, VTN, F10, PDIA2, RNF41, ITGB4, PSMD12, DPH3, SEPTIN10, SEC61A2, IL7R, INTS14, THOC3, STRADA, CSNK1G2, NARS2, APH1B, GSTM1, PHF20, KLHL20, STK11, YWHAQ, BYSL, CNTN1, RGPD6, FGR, PRMT3, NAE1, AR, UCHL3, EHMT2, ITK, ELP3, BNIP3, TEAD4, CDC16, ERN1, PPP1CC, VPS33A, BAZ2A, SHPRH, OAS1, SDHC, DDX20, HBA2, PFKM, SNRPD2, MDH2, HNRNPA1, S100A1, MCM2, GNA11, DCTN6, CSE1L, HSPG2, CDK1, RAD50, ERRFI1, STX17, CTH, CHTF18, STAT6, PMPCB, ADAP1, ILKAP, MCL1, DCUN1D2, ALDOC, PMS1, UBE2G2, TLR1, CNOT1, VASP, GAB2, PRKCZ, FCGRT, BAX, AK4, TIMM8B, METAP2, ANAPC15, CTNNA2, EEF1B2, ELOB, FOXO3, RFC4, TRIM33, PACSIN2, MON1B, CS, ANP32A, INPP5J, ARHGDIA, KSR1, MYO10, UGT1A4, RPA1, BRCA1, MRPL37, PSMC5, MLKL, GAB1, IL12RB2, TNIK, POLH, ACTR3C, ACTB, BTK, ATP1B1, PABPC1L, CHST5, UBE2V1, PABPC4, HSPH1, KLKB1, PRKAR2A, SH3RF1, TPRKB, PSMA4, PER2, AMY2B, PRPF31, IRX3, CNOT3, MLXIP, STK3, CNGB1, HSPA1B, ATXN3, TMED2, ONECUT1, PABPC1, CD320, CLDN18, NDUFS4, HERPUD1, RORA, WIPF2, PSMB6, PSMD4, CDC14A, FBXO4, CHD8, RPS6KA5, EXOSC9, KCNH2, SMC1A, VTCN1, PSMA6, PDZD7, HSPA1A, ACOX1, CLK1, SRF, UTP18, ARSD, GTF2A2, RDX, PFDN5, COL8A1, YARS2, NECTIN2, GET1, ITGA4, NF1, CRADD, PIAS2, CALR, KCND2, PAFAH1B3, NOS3, ATP7B, TNFRSF1A, VIPR2, DPH2, VDAC2, RIT1, LTBP4, POLR1C, RPL18, SMPD3, EIF2B2, SPSB1, IGFBP1, RIPK1, TPM1, EHD3, CUL2, FTH1, POLDIP3, ABCB6, TLL1, CDC14B, CDH6, RPS2, SERPINI1, TIMP1, BNIP3L, NUP107, ATP6V1D, TFR2, ORC4, COPS4, APP, SIN3B, MKNK2, FES, DYRK1B, CD7, CREB1, FUS, PSMC6, SNAP29, CERT1, SEMA4D, POU2AF1, EIF3E, NEDD4, TNFRSF10A, IL6R, BDKRB1, PTPN21, ALOX12, GREM1, SLX1A, CBX3, ITGB5, MAP4K5, PPP5C, CNOT7, TBX2, GSTT1, NFYC, SMC4, CFB, RAPGEF4, FBXW7, SOD1, UBE2G1, MRPS14, CSNK2A1, PRELID1, VPS16, NTRK2, MRRF, SRGAP1, SCLY, GPC3, NDUFB5, RPL27, UBE2E1, MVK, RAB3IL1, DDX5, CYFIP1, SLC2A5, CES1, MGST1, CTSB, ABI2, HSPA8, RALB, AP4B1, DRAP1, CHMP2B, ADORA2A, SYNJ2, AKAP1, PGM2, PSMD8, PDGFRA, CTTN, PFKP, DARS1, NUP37, KLHL3, HADHB, NDUFS8, MED16, TNFSF13, ETF1, MAP4K2, INO80, DGKA, VPS25, NOSTRIN, SNRPA1, SEC24C, PAK2, MRPS7, NEK6, FDXR, FGF10, EZH1, RABEP1, PER1, KLHL8, XBP1, WDR3, DCP1B, UBE2M, TRMT61B, LSM14A, VRK1, ERCC5, NEDD4L, ZFPM2, PABPN1, HBG2, IRAK1, MYB, VPS26A, HSPB1, CTBP1, FNTA, PDE4D, PVR, SULF2, AGO2, GPD2, PPP2R1B, ABCA2, BIN2, GFM1, IGLL5, WAS, ARHGEF26, CES2, HDAC10, NFASC, SH3PXD2B, CYP4A11, NUP85, DPYSL3, CAMK2D, CAMK1, FEN1, COL4A5, PRDX4, SART3, CSF1R, USP46, PREB, KARS1, CAPN2, KIF13B, LAMC3, PSMD7, RPS18, CHMP2A, NET1, HADHA, ABL1, AP3S2, CDH23, TOM1, ESRRA, PSEN1, AQP1, PCSK5, DNAJC6, SKAP1, DNAJB5, CNN1, NDUFAB1, SHC2, BAK1, WNK3, SF3A1, KRT5, DGKZ, HIF1A, INO80C, RAB15, M6PR, IMPA2, ATP6V1C1, CCNI, TFF3, SRSF1, ST6GALNAC4, FBXO44, NDUFB4, RUNX2, PDSS2, ZFYVE16, NTRK3, DYNC1I2, UFM1, ERBIN, PTP4A1, FASN, CUL3, MRPL17, BMF, NCF1, NAGS, DLG2, MRPS18A, FBLN2, ZNRF2, RPSA2, TNFRSF10C, PBX1, RPL23, UBA2, CSDE1, NBR1, AP3D1, LIFR, ARF4, DYRK1A, DCUN1D1, UBE2Z, STAM, NCOA3, MAP3K2, AMFR, CUL5, KCNJ8, SPC24, KPNA1, CAPNS1, DDOST, HOOK1, GMPR2, RHOJ, GJC1, SCN4B, IRAK3, RPS25, INPP5K, PPP2CB, GABARAPL1, MYO15A, DAD1, SYNE3, ENTPD4, PPP1R15A, SRSF7, RPA3, HAND2, GABARAPL2, NUBP2, UCHL1, CNOT9, TIMM50, AP2S1, PMPCA, HLA-DOB, BATF2, RALA, C5AR1, NR5A2, CREB3L2, ACTN1, MTHFD1L, AOX1, PDCD4, POLR2D, HDAC6, EXOC4, ROCK2, DDX19A, TRIP12, DUSP12, MYL9, PHC3, ACTA1, MLPH, UBE2A, MEF2A, IMPDH2, RPLP1, CYLD, SDHD, SERPING1, CHN2, STARD13, MAP1LC3B, ITGB2, KCNH6, RBBP6, RPS6KB1, CMPK1, ICOSLG, RAB5A, ARHGDIG, C3, ARL2, MAPK7, UPP1, PDPK1, PRPF19, POLE, TIPRL, NR3C1, MDH1, ARFGAP1, ITPKB, GOLPH3L, CACNB2, MRPL22, COPS2, UCK2, ZC3H15, NDST1, DUSP3, SNRPC, ATP1B3, DCTN1, SUMO2, DAO, HINT1, MX1, RPH3AL, SEMA4B, SGMS1, MCU, PTPN11, SUMO1, GPR132, KAT8, LCAT, POLR2F, HES6, ATG4D, MAP2K4, CCT7, LAMB3, ELP4, ADCY7, UBE2L3, PFDN1, LIPC, WBP4, KIF3B, NUP54, PTGS1, IL1B, NXF1, RACGAP1, HMGB2, FBXL5, GNB3, GEM, ATXN2L, TEAD3, STK26, CAB39L, USP30, KYAT1, CASP1, CECR2, COPG1, CLDN15, ERLIN2, RBM34, EXOSC8, PPP4C, AMT, JOSD1, PELI3, FAS, RASGRP2, KCNN2, CACNA1A, FANCM, MDM2, ANLN, RPL13A, PRDX1, EHD1, MAPK11, AHI1, GFUS, IRF6, ADRA2C, PPIH, ECHDC1, COQ3, CNOT2, TIAM2, IMPA1, GRPEL2, PDE4B, MTPN, NUP50, SLC16A3, GCHFR, KLHL22, EGLN3, KLHL12, ADORA3, PIK3CB, ACTG1, TNNI1, ATP5PO, VPS4B, UBL7, LIF, RBM7, MUS81, PPP2R1A, PPP1R2, LRP8, SEC61A1, RASA4, MAPK14, WARS2, CLDN11, ALDH6A1, PTPRK, RBL2, ASCC3, NEDD8, BRSK1, USP53, SCNN1A, LIN7A, ALDH18A1, PARD6G, AP2A1, ARL8B, C4A, ETFB, GOLGA4, SEPTIN7, GCH1, ZBTB17, SMC6, CPLX1, IGSF3, MCCC1, LYPLA1, EHHADH, RAVER1, RPLP2, NDEL1, HEMK2, LYRM4, SEC22C, SHPK, DUSP22, SNX1, PPARD, KHDRBS1, RPL8, ARSA, DAAM2, APBB1IP, UBXN2B, MKKS, PRKCA, AFF1, RRAGD, CSF2RB, WNT2B, PRPS2, ITGB1, EIF4ENIF1, SKIC2, DOCK10, PRKCE, SREBF2, VRK3, KMT5A, DTNA, MYO6, ATP5PD, NHERF2, PLXNC1, ARL1, CAPZB, POLR3E, ATP6V1E1, ACTR10, GRB2, EDEM2, MXI1, ADCYAP1R1, TES, DDX18, SEC23A, PPP6C, RPL3L, ADCY3, CD86, SNRPE, ATM, MPND, PTPN3, CLK3, KLRK1, PPP1R8, RELB, ALDH4A1, CCT3, GIPR, RIN1, DSN1, DCAF11, MAP2K5, EDNRA, NRP2, CTNNA1, ARHGAP8, RAB11B, MRPL20, TUBA4A, DOCK8, TARS2, BET1, TUBG1, INO80B, TF, ATP6V1H, SOCS2, ARSL, SENP5, KLHL7, COL16A1, SHQ1, HDAC8, RPL21, BTG1, CDC27, CASP6, GPN3, FBXO3, MAN1B1, FBXO46, TBXA2R, PAPOLA, MYO1E, PRDX3, SORBS2, NFATC1, MTA2, TAOK3, TRAPPC1, EXOSC5, PSMA3, ICAM3, LEO1, AASDHPPT, CREBBP, AGO3, FBN1, DGKE, MAD1L1, NSMCE2, SGK1, PTPN2, STX8, GSTO2, AP5M1, HERC1, AP1M1, LTB4R, SNRPG, CLDN10, STRADB, ALOX15B, RECQL5, MAX, TGFB1, SPTLC2, CDKN2B, SAR1A, FLT1, CSNK1E, APRT, VARS1, CNOT6L, ARHGEF2, SNRPD1, ABCB8, ULK2, ARHGDIB, KCNIP4, MRPL32, MDM4, SHC3, TMUB1, MB, PTPN18, COPS3, RGPD8, SNRPF, MSRA, PKNOX1, RNF167, POLR2B, NFKBIE, POLR3B, PRKACB, CASP10, SLX1B, COL14A1, EIF5, PRKACA, DSCAML1, DNAJA3, STXBP2, PSMB8, MCM9, DPM1, IARS1, LMTK1, BARD1, AP4E1, BLNK, SPTLC1, COPE, HGS, HDAC4, EIF3K, RAD51B, DDX24, G3BP1, FOSL1, NDUFB2, SMN1, CXCL12, NDUFB10, SGMS2, SMG1, TSR1, HPGD, MED8, DECR1, GPC4, PTGES3, RNH1, CALB2, FGFR4, SERPINF1, REN, MRPL4, FYN, NIP7, KEAP1, DDB1, PCCA, NDUFA9, PRKAG1, PKD2, GRB14, SLTM, ROCK1, SUPT5H, ALG11, ERCC6, RPS19, HOXA9, OIP5, RAMP2, TBC1D4, ATP6V0A2, NARS1, GLMN, DUSP10, PARD6A, SIRT1, CHRAC1, GLI2, PTPRA, MAGOHB, ARHGAP11A, FGD4, RAB27A, GNAI1, NDUFB9, CTDP1, IL33, GNA12, RGS5, PKD1, MRPS18C, BOLA2B, TXN, KMT2A, BRAF, EPS15L1, PSMC3IP, EGLN2, ROBO4, GABRB3, PIP5KL1, ITSN1, OAS2, ENTPD8, CALM2, PPP1CA, ARHGAP26, IPO4, CD44, MGRN1, USP47, CHRM3, ICAM2, CDC34, PTPRJ, AP2A2, GRK2, TSN, LINGO1, COPZ2, MED11, CCT2, TIAM1, SRR, ST3GAL3, ACTG2, IL7, SLIT2, BAG1, KCNJ11, DMXL2, HBA1, PTGDR, PKP4, LMNA, ITGA9, ARHGEF15, NCOA2, BBS1, TUBB4A, ACKR2, ATF1, WDR74, RGL4, FOS, CENPW, DIAPH1, RNF25, MST1, MAPK13, LPCAT2, ERP27, FBXL2, PPP2R5E, TRIM21, TRMT61A, ARCN1, RPL17, UBA6, PSMD6, CYP27B1, CD47, GALE, NAP1L4, TAMALIN, BUD13, IFNAR2, RANBP9, FGG, SUPT4H1, RPLP0, SRC, AKT2, OXSM, SHMT1, SMARCA1, SNUPN, COL5A1, AP1M2, NUP98, PICALM, GAK, HEXB, C1QB, APPL2, ACAP1, ACTR1A, RPS11, ARHGEF10L, CTSS, UQCR10, HYOU1, RAB11FIP1, IPO13, PEAK1, NOP10, DCK, EIF6, RAC2, PLEKHG6, RBCK1, PTPN12, INTS11, WDR7, ARHGEF5, TAOK2, SERPINE1, RAD51C, RIMKLA, FBXO11, MMP2, AGAP1, PSMD1, CYP2E1, FGF1, RIPK4, PSMB7, IRF4, CHFR, DNMBP, EIF3G, ARID1A, AZGP1, UBA3, NGEF, CASP9, PSMB5, TCF7L1, SKP2, RPS13, NDST2, DNAJC10, PSMB3, CDH3, DNAJA1, ACY3, DNAJB11, IDH3G, ATP6V1B1, TIMM9, ISCU, QDPR, GRK5, MGST3, SNRPA, TUBGCP2, VSIG4, ENTPD3, ABR, GYG2, OASL, TRAPPC5, PHF12, NDUFB6, HLA-DQB1, RASGRP3, ASB1, UGT1A6, NAA50, STUB1, IFNGR1, MYO1C, GTF2H1, USP4, RPL18A, PARD6B, TJP1, TXNRD2, CNOT8, MRPL47, AHSA1, EPC1, CEACAM1, PTGIR, OLAH, SIGIRR, HOXC6, EXOSC1, FBXO22, AMBRA1, LILRB2, MYL2, DCN, MINK1, PPP2CA, ENC1, PRMT5, HNRNPM, WNK4, CCT8, TPT1, HMGXB4, SH3GL1, TRIM28, TRAPPC6B, NDUFS6, EIF5A2, TBXAS1, RPL4, PMAIP1, THBS1, RPSA, PDCD6, CDK7, NME1, BET1L, DOCK9, SAE1, USF2, YAP1, UBXN7, MYH10, MAP3K11, TGS1, ATP2A2, MTMR4, ARSK, RAB5B, UBE4B, ASPSCR1, DIS3L, PCOLCE2, GFM2, CD276, HLCS, CAP2, PHKB, NCBP2, EEF2, GNS, TRAPPC3, TPM2, CTNND1, BTBD1, BID, C3AR1, ACAA1, LSM1, VAV1, UBE2C, RPL13, LAMTOR1, ADAM10, RPL9, GPN1, SOS1, KCNK2, RNASEH2C, GTF2A1, XPC, PHB2, MAPK3, SAP18, MFGE8, DYNLL1, TUBA1A, GCSH, CHMP6, RALBP1, IFNAR1, NTN4, ATIC, MRPL3, CREB5, GAD1, KLHL2, SDHA, CHMP3, BBS4, FAM13B, GSTO1, RPL35A, LTB, SPAG6, SRM, ITGA7, CDK4, LATS1, PBX3, PSMD2, UPF3A, TNS3, EPS15, SUMO3, GLI3, TBCB, CDK2, PIK3R2, DTYMK, CHRNB1, TOP2A, RPS17, ATG5, RBMX, DHX38, MRPL27, NFKBIA, CD38, SSH1, SMG5, DDO, DYNC1LI1, IGF2R, USP6NL, NIFK, PRKCQ, CDH1, DMGDH, USP37, KCNMA1, USP15, EIF1AX, COL18A1, ATP5MC1, DDX55, NME1-NME2, HSD17B2, ARHGAP9, APOE, NPR2, STAR, POLR2E, SARDH, SPOPL, PSMB10, RND3, TNNC1, TRIP10, RAB3A, PPAT, ARPC2, NUDT21, DPYS, RRM1, RB1, USP25, KPNA5, FKBP1A, VAPA, XPO6, PSMB9, NUP93, KCNAB3, RPN2, PIK3CD, ATP2A3, RASGRF1, PHB1, POP4, NCALD, RBM38, LCMT1, STX10, POLD3, BTF3, POLR1D, ACTN4, CANX, RPS16, AP3B2, NUBP1, DNAJC19, RNF126, TOLLIP, RND2, TMED4, EIF4A1, PAK6, ARFIP2, TACR2, RAP2A, CAPZA2, RPS8, DYNC1H1, ASAP3, DRC9, RAD23B, PTGR1, ARF5, RNF185, POLB, RABEP2, ESRRG, SYMPK, TMED10, RSF1, ZRSR2, CNDP2, AK3, PNPLA6, SLC3A2, FARP2, FBXO27, MAK16, FGF12, DDX60, PDIA3, PTH1R, YKT6, OAZ2, GNB4, EFTUD2, BCR, NTHL1, GANC, RPS3A, NUP155, SERPINE2, CYP2D6, PPP1R13B, SPDYA, NPAS2, KPNB1, RBM25, CHST14, AKT1, ACVR1B, CNGA1, SUMF1, NAPA, SNRNP200, KITLG, MICU2, LAMA3, TCF4, MRPS22, SEC63, NRXN2, CAND2, HGF, UTRN, RPN1, CDK5, MAP3K20, CRY1, GTF2H2C, FARSA, NCK2, IP6K2, ARHGAP30, CD200, UBA52, NBN, ARHGAP32, STX5, PAIP1, HIF3A, TKT, LRP5, GNPDA1, CHMP7, RPS5, STX3, EDEM3, TNFSF10, EWSR1, GNAQ, ITGA2B, PAK1, MPRIP, COPS5, BPNT2, MYO3A, DPH1

Column: 41598_2020_71221_MOESM1_ESM.docx-2-Gene_name
Caption: tissues from PCAWG RNAseq cancer samples using metadata on GTEx samples (syn7596611) (see Table **S1**)  Supplementary Information
Genes (15): REG3A, CDKN2A, BCL2, NCK2, TERT, CHRDL1, TRIP12, CPNE4, SLC16A7, HACE1, MYC, SLC9C2, MID1, NFASC, SGK1

Column: 41598_2020_Article_71221.nxml--Gene_name
Caption: GTEx database (v8) and removing cases with no GTEx expression or altered gene structures, **1**  Cancer-specific Most Dominant Transcripts (cMDT), which could be potential diagnostic biomarkers due to their overexpression in all samples of a cancer typeC1QBPCDC25BHAPLN3HIPK1KIF22NDUFS2SLC25A3USP46WDR74ZNF511
Genes (10): WDR74, ZNF511, CDC25B, C1QBP, HIPK1, HAPLN3, NDUFS2, USP46, SLC25A3, KIF22
